Source: Rummagene, which extracts columns of genes from supplementary tables. Genes are given as human symbols even where the study used another organism, and not in the table's order.

Genes (32): SRSF2, SRSF4, SRPK2, SRPK1, QKI, TIAL1, SF3B3, RBFOX2, EFTUD2, PRP4K, RBFOX1, CDK12, ELAVL1, WDR77, CEBPD, RALY, TRA2B, RBM17, SF3B1, HMGA1, PTBP1, TRA2A, MBNL1, DDX3X, PRMT5, SNW1, KHDRBS1, DDX54, SF3A3, HNRNPC, SRSF1, PHF5A
Column: oncotarget-10-6021-s003.xlsx-Blad1-Splice_factor_name
Caption: splice factors and up –and downstream pathways important in these five hallmarks (Figure 1, **Supplementary Table 2**)

Genes (241): PPIG, LSM6, SART1, DNAJC6, SRSF4, TXNL4A, ACIN1, FAM50B, KHDRBS3, PRCC, EFTUD2, CIRBP, RBM17, HNRNPUL1, HNRNPH2, TCERG1, ILF2, ILF3, PPP1R8, HNRNPR, SNRPF, RBM8A, PLRG1, SRSF7, SF1, SDE2, HNRNPU, THOC3, WBP11, PCBP2, C9orf78, SRSF3, SMN1, TRIR, MAGOH, PRP4K, HNRNPAB, SF3A2, BCAS2, HNRNPK, ESS2, ISY1, SF3B1, SNRPD3, ZNF830, SNRPC, CCAR1, TFIP11, THOC1, PRPF38A, U2SURP, YBX1, HNRNPF, SNRPA1, THOC5, HSPB1, CDC40, LSM7, PRMT5, U2AF2, PRPF19, SNRNP40, CFAP20, SF3B5, SNU13, TOE1, HNRNPH1, LSM4, FRA10AC1, BUD13, CCDC12, SNRPD2, RBFOX2, FAM50A, EIF4A3, FRG1, DDX46, NOSIP, HNRNPC, DDX39B, SF3B6, NCBP3, CWC22, QKI, RBM25, SF3B4, FUS, SAP30BP, YJU2B, RBM5, SNRNP200, FAM32A, PQBP1, SF3A3, PTBP2, PPWD1, DHX9, PCBP1, LSM2, DDX3X, SNRPB, HNRNPA3, PPIL4, AQR, BUD31, DHX35, HNRNPA0, PTBP1, SF3A1, DNAJC8, KHDRBS1, DHX57, SMU1, SNW1, SF3B2, TTC14, SRPK2, PPIE, CDK10, PPIL3, RALY, YBX3, PRPF8, LUC7L, IK, SNRPD1, SRSF6, PAXBP1, HSPA8, TRA2A, SRPK1, RBM4, ELAVL1, DDX5, CDK11A, SMNDC1, GPKOW, ALYREF, DDX23, KIN, PABPC1, CRNKL1, DDX42, CACTIN, PRPF31, HNRNPM, JUP, HNRNPH3, HTATSF1, SAP18, SYF2, RACK1, HNRNPD, CLNS1A, RBM7, SNRNP27, WDR77, HNRNPA2B1, BAG2, PRPF3, MATR3, RBM22, PRPF18, THRAP3, PPIL2, NKAP, SRSF10, NRIP2, SNRPB2, CDC5L, SEC31B, DHX15, RBMX2, NCBP2, LSM5, NAA38, DHX38, RBM23, UBL5, SNRPG, RNF113A, ZCCHC10, CTNNBL1, CCAR2, SNRNP70, STEEP1, ZMAT2, PPIH, LSM3, GPATCH1, THOC7, RBM10, U2AF1, SYNCRIP, PPP1CA, HNRNPA1, SRRM1, PNN, PRPF6, NCBP1, ARGLU1, CD2BP2, SRSF5, SLU7, SNRPA, PUF60, DHX8, CWC27, WDR83, USP39, ZNF207, MFAP1, SNRPE, SRSF2, HSPA1A, SF3B3, BUB3, SRSF9, SRRM2, SUGP1, PPIL1, CELF1, ZC3H18, PRPF40A, DHX16, SRSF1, XAB2, PHF5A, SNIP1, THOC2, RBM39, SRRT, RNPS1, PRPF4, TRA2B, RBBP6, DDX17, AGGF1, RBMX, RBM42, CHERP
Column: oncotarget-10-6021-s002.xlsx-Sheet1-Gene_name
Caption: mutations in the genes that encode these factors. Few studies and our own analysis (**Supplementary Table 1**)

Paper: PMC6800274
